Source: Rummagene, which extracts columns of genes from supplementary tables. Genes are given as human symbols even where the study used another organism, and not in the table's order.

Genes (12): LTN1, TFAP4, STAT3, TET1, MYCN, MIF, METTL21C, FBXO45, KDM5B, PRMT3, TRIM29, USP10
Column: 10020_2024_Article_936.nxml-Table_1-Molecules

Genes (60): ALDH1A1, HDAC4, MAP2K6, RUNX1, MYB, EZH2, MAPK14, HOXB2, MAPK4, CD47, SHMT2, SMAD1, BUB1B, JAK2, SRC, MDM2, TK1, MMP3, HMGB1, INHBA, PKM, STUB1, BZW2, ACTB, HEG1, PTBP1, KIF2A, MAPK1, FNDC3B, SEMA3A, PTEN, YES1, E2F1, FSCN1, IQGAP3, FOXK1, RPL36, TRPV1, MARCKSL1, FOXM1, CCL5, GPX4, CD274, SLC7A11, ZHX2, CPT1A, CCN1, MGAT5, PDLIM7, IGF2, IL11, BCL11A, PEG10, SIK2, LDHA, MCAM, DDX27, HOXB4, LEF1, SOX2
Column: 10020_2024_Article_936.nxml-Table_3-Target

Paper: PMC11439276
